Source: Rummagene, which extracts columns of genes from supplementary tables. Genes are given as human symbols even where the study used another organism, and not in the table's order.

Genes (146): ABCA6, ABHD16B, ADGRG3, ADGRG5, ADORA3, ADTRP, AIF1, ARID3A, ART3, ASGR2, AVIL, AZU1, BABAM2, BCL2, BLK, BPIFB3, BRCA2, BRD4, C1orf54, CAB39L, CALHM1, CCL21, CCL4, CCL8, CD244, CD59, CD72, CD79A, CDH24, CDH5, CHST15, CLDN15, CLEC4A, CLEC5A, CSF3R, CSNK1E, CSTA, CTNND1, CTSG, CX3CR1, DEFB1, ECRG4, EGFL7, EMILIN1, ENTPD1, EPHA2, EVPL, F2RL2, FCGR3B, FCRL2, FERMT3, FGD2, FGR, FOLR3, FUT7, FXYD1, FYB1, GALNT1, GHDC, GPHRA, GPR21, GPR84, GSG1, GSTP1, GZMB, GZMH, H2BC12L, HBZ, HK2, HLA-DRA, HOXB2, HP, HTRA4, IFNGR2, IGSF6, IL17RC, IL19, IL21R, IL27, JDP2, KCNA3, KCNE1, KCNQ1, KLC1, KLRG1, KRT72, LDHC, LILRB3, LIM2, LMO2, LRG1, LTBR, LYZ, MEFV, MRPL28, MS4A6A, MS4A7, MST1, NCF1, NCOR2, NFE2, NKG7, NLRP3, NR1I2, OLFML2A, P2RY13, P2RY2, PAM, PFKFB1, PILRA, PLAT, PLD4, POR, PREX1, PRTN3, PTPA, RNASE2, ROBO4, RUNX3, S100A9, SERPINF1, SFTPD, SIGLEC9, SLC11A1, SLC19A1, SLC45A1, SLC5A2, SLCO2B1, SLPI, SNAPC5, SNTB1, SOAT2, THEMIS2, TM4SF19, TP63, TRIM14, TRPM2, TSGA13, TSPAN16, TTC3, TYROBP, WAS, ZNF185, ZNF385A, ZNF574, ZNF710
Column: ACEL-16-293-s004.xls-Demethylated_probes-Unnamed_2
Caption: Table S3 Regions differentially methylated between CD28+ and CD28null T cells  Click here for additional data file

Genes (124): AKR7L, ALG13, ANTKMT, APBA3, ARRDC4, BMPR1B, BTBD3, BTG4, CACNA1G, CD226, CD27, CD3D, CD3G, CD7, CDH11, CDH8, CDKN2B, CELSR1, CHRNA3, CKM, CNN3, COMP, CPLX2, CRMP1, CSMD1, CXCL1, CXCR6, DEGS1, DGKZ, DNAJC6, DPYS, DSC3, EPB41L3, EPO, ERC2, EVL, FASLG, FBN2, FBXO39, FGF4, FLRT2, G0S2, GAL3ST3, GALR1, GLRB, GPR183, GRAP2, GRB10, GSX1, HCAR1, HCN1, HCN4, HOXA9, ICAM4, ICOS, IGFBP3, IGSF21, IL24, IL32, IRS2, IRX2, ITGAL, ITK, KHDRBS2, L3MBTL4, LAMA1, LCK, LRIG3, LTA, LY9, MAFB, ME1, MSX2, MYO3A, NETO1, NKX6-2, NPTX2, NUP210, PALM, PDCD1, PDE4C, PLAAT5, PLOD2, PPP1R13L, PPP4R2, PRAC1, PXDN, RAB32, RASAL1, RBP1, RETNLB, RGS14, RGS7, RNF207, SALL3, SFRP1, SH2D3A, SH3TC1, SIT1, SKAP1, SLA2, SLC5A7, SLIT2, SOCS1, SP140, SPOCK2, ST6GALNAC1, SULT1B1, SUMO3, SYT9, TEX264, THAP10, THRB, TNFAIP8, TP73, TRIM69, TWIST1, TXK, UBASH3A, UTF1, VHL, WNK2, WRAP73, ZNF135
Column: ACEL-16-293-s004.xls-De_novo-methylated_probes-Unnamed_2
Caption: Table S3 Regions differentially methylated between CD28+ and CD28null T cells  Click here for additional data file

Genes (971): A1CF, ABCC3, ACADM, ACAP2, ACOT7, ACRBP, ACSL4, ACTG1, ACTR3, ACVR1, ACYP1, ADAM10, ADAM15, ADAM19, ADAP1, ADAP2, ADAR, ADCY2, ADD3, ADRM1, AFF1, AHNAK, AHR, AIF1, AIRE, AK2, AKAP11, AKR1D1, AKR7A2, ALCAM, ALDH1A1, ALDH2, ALDOA, ALOX12, ALOX5, ALPL, ALPP, ALYREF, AMD1, AMY1C, ANAPC13, ANKRA2, ANKRD10, ANKRD12, ANKRD13A, ANKRD13D, ANKRD30B, ANTXR2, ANXA11, ANXA2, AP1S2, APAF1, APLP2, AQP9, ARF3, ARHGAP21, ARHGAP30, ARL16, ARL5A, ARL6IP5, ARPC1B, ARPC2, ARPC4, ARPC5, ASAP1, ASCL2, ASGR2, ASPSCR1, ATF4, ATG10, ATG12, ATM, ATP1B3, ATP2B4, ATP5F1C, ATP5PD, ATP6AP2, ATP6V1A, ATP8B4, ATP9A, ATXN1, AURKAIP1, B2M, B4GALT5, BASP1, BCKDK, BCL11A, BCL2, BEND4, BICD2, BICRAL, BIRC3, BLOC1S6, BLZF1, BOLA2, BOP1, BRD7, BRIX1, BTK, BTN3A2, C2CD5, CA2, CA5B, CABP5, CALM2, CALML4, CAMP, CAPN1, CARD9, CARS1, CASP1, CASP4, CASP8, CATSPER2, CAVIN2, CBLL1, CCBE1, CCL3L3, CCM2, CCR6, CCT6A, CD14, CD151, CD163, CD1C, CD300LF, CD302, CD33, CD36, CD3G, CD48, CD53, CD68, CD74, CD79B, CD86, CD93, CD96, CDAN1, CDC14A, CDC26, CDC42SE2, CDK11A, CDK6, CDKN1B, CDKN1C, CEBPD, CEBPZ, CERK, CES2, CFAP36, CFAP74, CFD, CFLAR, CFP, CGGBP1, CHD1, CHRNA5, CHST13, CHSY1, CKLF, CLDN5, CLEC12A, CLEC1B, CLEC4A, CLIC1, CLIP1, CMKLR2, CMPK1, CNBP, CNEP1R1, CNIH1, CNIH4, CNOT7, CNPY2, COP1, CORO1C, COX6C, COX7B, COXFA4, CPNE8, CPVL, CRCP, CREB1, CREB5, CRIP1, CSF1R, CSF2RA, CSF3R, CSNK1A1, CSNK1G2, CST3, CTBP1, CTDSPL, CTNNA1, CTSB, CTSC, CTSG, CTSH, CTSS, CUEDC1, CUL4A, CX3CR1, CYB5A, CYBB, CYP4F22, DAB2, DAPP1, DBNL, DCLRE1C, DCTN1, DDB1, DDX17, DDX51, DECR1, DEFA1, DEFA3, DEGS1, DEK, DENND10, DENND4C, DENND6A, DENR, DERA, DFFA, DIP2B, DMC1, DNAH6, DNAJB14, DOCK8, DOP1B, DPP7, DPYD, DPYSL2, DSTN, DSTYK, DTWD2, DUSP19, DUSP22, DUSP23, DUSP3, DUSP6, DUT, DYNLL1, DYNLRB1, DYRK1A, DYRK2, EGR1, EID2B, EIF2AK2, EIF2AK4, EIF3A, EIF3K, EIF4G2, ELANE, ELOVL5, EMILIN2, ENSA, ENTPD1, EPSTI1, ERAP2, ETS1, EVI2A, EVI5, F13A1, FAM111A, FAM120A, FAM13A, FARSB, FASTKD4, FBXW7, FCAR, FCER1A, FCER1G, FCF1, FCGR2A, FCN1, FDFT1, FES, FEZ2, FGD2, FGL2, FGR, FHL2, FKBP14, FKBP3, FKTN, FLT3, FLVCR2, FMC1, FOXN2, FPR1, FRG1, FTH1, FYB1, G6PD, GALK1, GALNT3, GAPDH, GAS7, GBP5, GCA, GDI2, GDPD1, GGA1, GIMAP2, GJC1, GLIPR1, GMFG, GMPR2, GNAQ, GNB4, GNG11, GNL3L, GNS, GOLGA8A, GP9, GPBAR1, GPER1, GPHRB, GPN2, GPR162, GPR65, GRAP2, GRIPAP1, GRN, GSDMB, GSTCD, GSTO1, GSTP1, GTF3C6, GYG1, GZMB, H2AC18, H2AC6, H2BC11, H2BC12, H2BC21, H2BC5, H3C10, HACD2, HACD4, HAUS2, HBA2, HBB, HCFC1, HCK, HDAC2, HDC, HDDC2, HEBP2, HECA, HERPUD2, HFE, HIGD1A, HK3, HLA-DMA, HLA-DMB, HLA-DPA1, HLA-DQA1, HLA-DQB1, HLA-DRA, HLA-DRB1, HLA-DRB3, HLA-DRB4, HLA-E, HLA-F, HMGB1, HMGB2, HMGN1, HMGN2, HMGN4, HNMT, HNRNPA2B1, HNRNPD, HNRNPDL, HNRNPH1, HNRNPH3, HNRNPU, HNRNPUL1, HNRNPUL2, HSD17B12, HSD17B7, HSP90AA1, HSPA1A, HSPA4, HSPA8, HSPD1, HYPK, IBTK, ICA1, ICA1L, ID2, IFI27L2, IFI30, IFI44, IFITM3, IFT38, IGF2BP2, IGSF6, IKZF1, IL10, IL10RB, IL13RA1, IL17RD, IL18, IL1R2, IL6R, IMMT, INTS8, IQGAP1, IRAK3, IRF8, ISY1, ITGAE, ITGAM, ITGB1, ITGB3, ITGB5, ITIH5, IVNS1ABP, JAZF1, KCNA3, KCNB2, KCNH6, KCNJ14, KCTD12, KCTD6, KCTD7, KDSR, KHDRBS1, KLF4, KLHDC2, KLRF1, KMT2C, KRCC1, KTN1, KYAT3, KYNU, L3MBTL3, LAMP2, LAT2, LCN2, LCOR, LDHB, LEP, LEPROT, LEPROTL1, LGALS8, LILRA2, LILRA3, LILRA5, LILRB1, LILRB2, LILRB3, LIMS1, LMO2, LMO4, LMOD3, LPXN, LRIG1, LST1, LTA4H, LUC7L3, LY86, LY96, LYL1, LYN, LYPLAL1, M6PR, MACROH2A1, MAFB, MAGT1, MAL, MAN2A1, MAP3K1, MAP3K5, MAPKAPK3, MARCKS, MAT2B, MATR3, MBD4, MBNL1, MBTD1, MCL1, MCM8, MCUR1, METTL21A, MFSD1, MFSD11, MGMT, MGST2, MICU2, MIGA1, MINDY1, MKNK2, MLKL, MLLT10, MMD, MNDA, MORF4L1, MPC1, MPL, MPO, MRPL18, MRPL48, MRPL57, MRPS21, MS4A6A, MS4A7, MSH3, MSL3, MSRB1, MSRB2, MTARC1, MTDH, MTF2, MTFP1, MTIF3, MTMR11, MTPN, MTSS1, MYC, MYL9, MYO3B, MYOF, N4BP2, NAA10, NAAA, NACA, NAGK, NAP1L1, NAPSA, NARS1, NBPF10, NBPF14, NBPF20, NCF1, NCK2, NDUFAB1, NDUFB10, NFATC2IP, NFE2, NFE2L2, NFIC, NFS1, NGDN, NIBAN2, NIN, NLRP12, NLRP3, NLRP8, NOL10, NOL7, NOP56, NPTN, NR4A2, NRGN, NT5C3A, NTAN1, NUBPL, NUCLEOLIN, NUFIP2, NUMB, NUP54, OAS3, OCIAD1, ORC6, OSBPL8, OSCAR, P2RX1, P2RY13, PABIR2, PABPC1, PADI4, PAG1, PAK2, PANK2, PAPOLA, PARP8, PAX7, PCDHB9, PCLAF, PCMT1, PCMTD1, PCYOX1, PDCD10, PDCD6, PDCD7, PDE4C, PDE5A, PDLIM1, PDSS2, PEA15, PEBP1, PECAM1, PEX5, PFDN5, PFKFB4, PGAM1, PGAM4, PGD, PGK1, PGLYRP1, PGRMC1, PGRMC2, PHAX, PHIP, PHKB, PI3, PIK3CG, PILRA, PIP4K2B, PJA2, PKIA, PLA2G2D, PLAUR, PLCG1, PLCG2, PLD3, PLEK, PLEKHA1, PLIN3, PLOD1, PLXDC2, PNN, PNPT1, POFUT1, POLR2G, POLR2J3, POMP, PPA2, PPBP, PPIG, PPM1A, PPM1B, PPM1F, PPM1K, PPP1CC, PPP2R2B, PPP2R5E, PPT1, PRAM1, PRCP, PRDM1, PRDX2, PRDX5, PRDX6, PRKAR1A, PRKCB, PRKRA, PROM1, PSAP, PSEN1, PSIP1, PSMA4, PSMA5, PSMA6, PSMB8, PSMC4, PSMC5, PSMD12, PTBP3, PTCRA, PTGER2, PTGER4, PTGR2, PTGS1, PTGS2, PTP4A2, PTPN12, PXMP4, PYCARD, RAB24, RAB31, RAB32, RAB37, RAB8B, RAD21, RAD51, RALB, RALGAPA1, RANBP1, RAP2A, RAPGEF1, RASA1, RASSF2, RASSF4, RASSF6, RAX2, RBCK1, RBMS1, RBPJ, RBX1, RCBTB2, RDH11, RDH14, REEP5, RFTN1, RGS10, RGS18, RGS2, RHBDF2, RHBDL2, RHOA, RHOC, RHOQ, RIN2, RNASE2, RNASE6, RNASEH2B, RNF130, RNF135, RNF144B, RNF145, RNF149, RNF181, RNF213, RNGTT, ROCK2, RPA1, RPL14, RPL23, RPL23A, RPL3, RPL32, RPL37A, RPL5, RPL7, RPL7L1, RPL9, RPLP1, RPN2, RPS15A, RPS16, RPS18, RPS19, RPS27, RPS28, RPS3A, RPS6, RPS6KB2, RRAS, RSPRY1, RSRC2, RSU1, RTN1, RTN4, RXRA, S100A10, S100A11, S100A12, S100A6, S100A8, S100A9, SALL3, SAT1, SAT2, SCGB1C1, SCO2, SCRN1, SDF4, SDHD, SEC31A, SEC61B, SELPLG, SEMA3E, SEMA4A, SERINC1, SERPINA1, SF1, SFTPD, SGK1, SGK3, SH2D1B, SH3BGRL, SH3BGRL2, SH3KBP1, SHCBP1, SHROOM4, SHTN1, SIGIRR, SIGLEC10, SIRPA, SIRT1, SKAP1, SKAP2, SLA, SLC11A1, SLC15A3, SLC16A12, SLC16A3, SLC24A4, SLC25A51, SLC2A6, SLC30A7, SLC31A2, SLC35E1, SLC36A4, SLC40A1, SLC44A2, SLC44A4, SLC4A5, SLC5A8, SLC66A3, SLC7A6, SLC7A7, SLTM, SMARCA2, SMARCA4, SMOX, SNAP23, SNAPC1, SNCA, SNX14, SNX3, SON, SORT1, SPCS2, SPI1, SPN, SPTBN1, SPTLC1, SRSF1, SSBP1, SSTR2, ST13, STK26, STOM, STON1, STRIP2, STX11, STX2, SUB1, SUCLG2, SULT1A1, SUMF2, SUSD1, SVIL, SYK, SYNCRIP, SYNJ1, SYT11, TBXAS1, TCAF1, TDP1, TDRD1, TEP1, TFAP2A, TFIP11, TFRC, TGFBI, THOC2, THOC3, THUMPD1, TIMM23, TIPE1, TLR5, TLR8, TM2D1, TM2D3, TM9SF2, TMED4, TMEM107, TMEM14B, TMEM154, TMEM158, TMEM17, TMX4, TNFSF13B, TNFSF14, TNFSF15, TNFSF8, TNS3, TOP3A, TP53INP1, TPI1, TPM3, TPST2, TRA2A, TRA2B, TRADD, TRAF5, TRAPPC1, TRIB1, TRIM13, TRIT1, TRMT5, TSC1, TSC22D1, TSC22D3, TSPAN33, TSPAN9, TST, TTC14, TTC32, TUBA1B, TUBA4A, TUBB, TUBB1, TXLNA, TXN, TXNIP, UBE2E1, UBE2L6, UBE2N, UBE2Q2, UBE2V2, UBQLN2, UGCG, UGT2B7, USP14, USP49, UTRN, VCAN, VCF1, VCL, VHL, VIM, VKORC1, VPS13C, VPS29, VPS41, WAC, WARS1, WDR1, WDR37, WDR74, WIPF1, WNK1, WSB1, WWP1, XRCC2, XRN1, XTBD1, YBX1, YBX3, YIPF3, YRDC, YWHAB, YWHAG, YWHAQ, ZBTB4, ZFP36L1, ZMIZ1, ZNF14, ZNF148, ZNF160, ZNF185, ZNF217, ZNF223, ZNF281, ZNF394, ZNF430, ZNF483, ZNF486, ZNF549, ZNF557, ZNF573, ZNF577, ZNF622, ZNF652, ZNF655, ZNF669, ZNF682, ZNF69, ZNF786, ZNF830, ZNF93, ZRANB1, ZSWIM6
Column: ACEL-16-293-s002.xls-Upregulated_genes-Unnamed_1
Caption: Table S1 Genes differentially expressed (DEGs) in CD28null T cells  Click here for additional data file

Genes (680): ABCB1, ABCF1, ABHD16A, ABL1, ABLIM1, ABTB3, ACAD9, ACIN1, ACSS1, ACTR1B, ACVR1B, ADGRL1, ADORA2A, AFG3L2, AFTPH, AGGF1, AHCTF1, AIP, AKAP8, ALKBH3, AMDHD2, ANAPC2, ANKHD1, ANKRD37, ANKRD39, APBB1IP, APEX1, APOE, APPL2, AQR, ARFGEF2, ARHGEF7, ARID5A, ARIH2, ARPC1A, ARPC5L, ARPP19, ARRDC2, ASB6, ASCC1, ASMTL, ASNSD1, ASXL1, ATAD2, ATF2, ATG16L1, ATG2A, ATG9A, ATP2A2, ATP5F1A, ATP5F1B, ATP5F1D, ATP5MG, ATP6V0C, ATP6V1E1, ATRIP, AXIN2, B4GALT7, BAG3, BAZ1A, BAZ1B, BBX, BCAS4, BCAT2, BCL9L, BEST4, BEX5, BHLHE40, BICRA, BLCAP, BLTP3B, BMS1, BNIP2, BOD1, BRD1, BRF2, BRPF3, BTF3, BTG3, BUD23, CABIN1, CASP3, CASP9, CASZ1, CBX4, CCDC12, CCDC6, CCDC71, CCL20, CCNB1IP1, CCNH, CCNI, CCT2, CD248, CD320, CD40LG, CD5, CD6, CD81, CD8A, CDC123, CDK5R1, CDS2, CENPV, CEP72, CHAMP1, CHFR, CHMP1A, CHRAC1, CIB1, CKAP2, CLK1, CLPTM1L, CNOT12, CNOT2, CNOT4, CNOT9, COG1, COG2, COL6A1, COPB1, COPB2, COPS5, COQ10A, COQ6, COX4I1, COX7C, CRKL, CRY1, CS, CSNK1D, CSNK1E, CSNK2A2, CSRNP1, CTCF, CTDNEP1, CUL2, CYTH1, DAZAP2, DCP1A, DCTD, DCTN5, DCTN6, DDX18, DDX19A, DDX23, DDX31, DDX39A, DDX56, DEDD, DHRS12, DHRS3, DHX30, DHX37, DHX40, DHX58, DHX9, DIABLO, DLST, DMAC2, DNAJB9, DNAJC14, DNAJC27, DPF2, DPH5, DRG1, DRG2, DTD1, DTX3, DUS3L, DUSP11, DXO, EDAR, EEF2, EEIG1, EHD1, EHD4, EIF1, EIF3B, EIF3D, EIF3L, EIF4B, EIF4H, ELAC2, ELMO1, ELMO2, ELP2, EMD, EOMES, EPC1, ERCC3, ESD, EXOC3, EXOSC7, EYA3, FAM50B, FASN, FASTK, FASTKD3, FASTKD5, FAU, FBLN7, FBXO28, FBXO31, FBXO34, FBXO38, FBXW2, FCHO1, FCMR, FEM1B, FKBP11, FLNB, FLT3LG, FNBP4, FNTA, FOXJ2, FOXN3, FOXO1, GABARAPL1, GADD45B, GARRE1, GATAD2A, GFI1, GGA2, GGNBP2, GIMAP5, GLO1, GMEB2, GMIP, GNA15, GNAS, GNPDA2, GOT2, GPBP1L1, GPI, GPR137, GPR18, GRAMD1A, GRSF1, GTF2B, GTF2IRD2B, HAPLN3, HBP1, HELZ, HERC1, HINFP, HINT1, HNRNPC, HOOK1, HPS4, HSP90AB1, HSPA9, IARS1, ICAM3, ID3, IDH3A, IER3, IER5, IFNGR1, IL21R, IL2RB, IMPDH2, INSL3, INTS12, INTS5, IREB2, ISCU, ITGA5, ITGB1BP1, ITK, JADE1, JADE2, JMJD6, JOSD1, JTB, JUN, JUND, KCTD13, KCTD5, KHNYN, KIAA1191, KIF20B, KLC2, KMT2E, KPNA6, KRT10, KRT72, KRT73, LANCL1, LARP1, LBH, LDLRAP1, LEF1, LEMD3, LETMD1, LGTN, LLGL1, LMNB2, LONP1, LPP, LRBA, LRWD1, LSM14A, LTN1, LTO1, LUZP1, LY9, LZTS3, MACO1, MACROH2A2, MAN1C1, MANBAL, MAP1LC3A, MAP1S, MAP4K1, MAPK7, MAPKAPK5, MAU2, MBP, MBTPS1, MCM2, MCM6, MED10, MED15, MED23, MED24, MED30, MED6, MGRN1, MIB2, MICB, MIER2, MKNK1, MKRN2, MOAP1, MOV10, MRPL2, MRPL43, MRPL49, MRPL55, MRPS18C, MRPS2, MRPS24, MRPS9, MTAP, MTERF3, MTO1, MTX3, MVB12B, MXD4, MYH9, MYL5, NAGPA, NAP1L4, NAP1L5, NAT10, NBL1, NCAPD3, NCOA5, NDEL1, NDST2, NDUFA8, NECAP2, NELL2, NFU1, NGRN, NINJ1, NME4, NOD1, NPLOC4, NRIP1, NUAK2, NUBP1, NUDCD3, NUDT16L1, NUMA1, NUP155, NUP188, OAT, OCIAD2, OPA1, ORC5, OTULIN, OXA1L, OXSR1, PABPC4, PACS1, PAM16, PAN3, PARL, PARP3, PBX4, PCED1B, PCNP, PDCD2, PDE7A, PDZD8, PEF1, PEX2, PHB1, PHC3, PHF1, PHF11, PHF2, PHF20L1, PHF3, PHGDH, PIAS2, PIDD1, PIGB, PIGC, PIGS, PIK3IP1, PIM3, PITPNB, PLAAT4, PLEKHA2, PLEKHF1, PLEKHM2, PLIN2, PMM2, PMPCA, POFUT2, POLB, POLDIP3, POLE, POLR1D, POLR1H, POLR2A, POLR2D, POLR3B, POMT1, PPARD, PPP1R16B, PPP1R2, PPP2R1A, PPP2R2A, PPP2R2D, PPP2R5A, PPP3R1, PPP4R3A, PPP6R3, PRDM4, PREB, PRKRIP1, PRPF4, PRPF8, PSMG2, PTGES, PTPN7, PUF60, PUM1, PUM2, PVRIG, PYGO2, QRICH1, RAB1A, RAB30, RAB33A, RAD17, RAE1, RALY, RANBP3, RANGAP1, RAPGEF6, RASA3, RAVER1, RBM39, RBM42, RCE1, RCL1, RCOR3, RELB, RGPD1, RHBDD2, RIOK2, RIPK1, RNF10, RNF185, RNF38, RNF44, RNF7, RO60, RPAIN, RPL27, RPL36AL, RPL4, RPL6, RPS15, RPS4X, RRAGC, RRM1, RTL8A, RUNX3, SAFB, SAFB2, SAMD3, SAMM50, SAP130, SART3, SBF1, SC5D, SCAF11, SDHA, SDHB, SEC16A, SEC61A1, SECISBP2, SELENOO, SELL, SEMA4D, SERBP1, SET, SETD1A, SETD1B, SETD2, SETMAR, SF3A2, SF3B3, SFMBT1, SH2B1, SH2D3A, SH2D3C, SH3BP5L, SH3GLB2, SH3TC1, SIAH1, SIN3A, SLC23A2, SLC25A3, SLC25A38, SLC35A4, SLC37A3, SLC41A3, SLC5A6, SLC7A5, SLC8B1, SLC9A6, SLCO3A1, SMAP2, SNRK, SNRPB, SNX6, SP2, SPCS1, SPOCK2, SPRY1, SRPRA, ST3GAL5, ST6GALNAC6, STARD5, STARD7, STAT3, STAT5B, STAU1, STMN1, STRN4, SUMO3, SUPT16H, SUPT5H, SUPV3L1, SYS1, SYTL3, TAB1, TAF8, TBC1D13, TBC1D15, TBC1D22B, TBCC, TCF3, TEX10, TFG, TGFBR2, THAP7, THOC5, THOC6, THOP1, TLE5, TMEM131L, TMEM185A, TMEM203, TMEM60, TMEM62, TMEM86B, TNFRSF14, TNFRSF1A, TNFRSF25, TNRC6A, TOMM34, TOP1MT, TOP2A, TOP3B, TOR1AIP1, TP53BP2, TP53INP2, TRAF3, TRAF3IP2, TRAP1, TRIM21, TRIM26, TRIM33, TRIM4, TSEN54, TSPYL2, TTC4, TULP4, TXNDC11, UBA52, UBALD1, UBAP1, UBB, UBE2D3, UBE2G1, UBE2L3, UBE2Q1, UBN1, UBQLN1, UBXN6, UHRF1, UPF1, URGCP, USP3, USP36, USP39, USP42, USP9X, UXT, VCP, VEZF1, VILL, VIRMA, VPS28, VPS37B, VPS4A, VPS72, VTA1, WASHC5, WBP11, WDR20, WDR33, WDR5, WNT1, WNT7A, XAB2, XPO4, XPO6, XRCC6, YPEL3, YWHAZ, ZBED5, ZBTB17, ZBTB21, ZC3H7A, ZC3HAV1, ZCCHC14, ZDHHC18, ZDHHC5, ZDHHC7, ZFYVE27, ZIK1, ZNF142, ZNF17, ZNF207, ZNF274, ZNF282, ZNF337, ZNF350, ZNF384, ZNF395, ZNF410, ZNF444, ZNF586, ZNF671, ZNF7, ZNF746, ZNF792, ZNF821, ZP3, ZRSR2, ZZZ3
Column: ACEL-16-293-s002.xls-Downregulated_genes-Unnamed_1
Caption: Table S1 Genes differentially expressed (DEGs) in CD28null T cells  Click here for additional data file

Genes (34): ADORA3, AIF1, AZU1, BCL2, BMPR1B, BPIFB3, CCL21, CCL4, CLEC5A, CSF3R, CTSG, CX3CR1, CXCL1, DEFB1, FGR, H2BC12L, HLA-DRA, HP, IL27, IL32, ITGAL, ITK, KLRG1, LILRB3, LYZ, MEFV, NCF1, S100A9, SFTPD, SLC11A1, SP140, TP73, TYROBP, WAS
Column: ACEL-16-293-s005.xls-Defense_Response-SYMBOL
Caption: Table S4 Gene ontology analysis of regions differentially methylated in CD28+ and CD28null T cells  Click here for additional data file

Genes (33): BCL2, BPIFB3, CCL21, CCL4, CCL8, CD7, CD79A, CLEC4A, CLEC5A, CPLX2, CTSG, CXCL1, DEFB1, FASLG, FCGR3B, FYB1, HLA-DRA, ICOS, IL19, IL27, IL32, ITGAL, LILRB3, LTA, LY9, NCF1, PDCD1, PXDN, SFTPD, SIT1, SLA2, SLC11A1, WAS
Column: ACEL-16-293-s005.xls-Immune_Response-SYMBOL
Caption: Table S4 Gene ontology analysis of regions differentially methylated in CD28+ and CD28null T cells  Click here for additional data file

Genes (25): ADORA3, AIF1, AZU1, BCL2, BMPR1B, CCL21, CCL4, CCL8, CD59, CX3CR1, CXCL1, ENTPD1, EPO, F2RL2, IL27, ITGAL, KLRG1, LYZ, MEFV, MST1, PLAT, S100A9, SLC11A1, TP73, WAS
Column: ACEL-16-293-s005.xls-Response_to_wounding-SYMBOL
Caption: Table S4 Gene ontology analysis of regions differentially methylated in CD28+ and CD28null T cells  Click here for additional data file

Genes (28): BCL2, BMPR1B, CCL4, CD226, CD72, CDH11, CDH24, CDH5, CDH8, CELSR1, CLDN15, CLEC4A, COMP, CSF3R, CTNND1, CX3CR1, DSC3, EMILIN1, ENTPD1, FGF4, FLRT2, ICAM4, IL32, ITGAL, LAMA1, LY9, SIGLEC9, THEMIS2
Column: ACEL-16-293-s005.xls-Cell_Adhesion-SYMBOL
Caption: Table S4 Gene ontology analysis of regions differentially methylated in CD28+ and CD28null T cells  Click here for additional data file

Genes (16): AZU1, BCL2, CD3D, CD3G, CD7, CD79A, CPLX2, ENTPD1, IL21R, ITGAL, LCK, LTA, PREX1, SLA2, SLC11A1, WAS
Column: ACEL-16-293-s005.xls-Cell_Activation-SYMBOL
Caption: Table S4 Gene ontology analysis of regions differentially methylated in CD28+ and CD28null T cells  Click here for additional data file

Genes (16): ADORA3, AIF1, AZU1, BMPR1B, CCL21, CCL4, CCL8, CXCL1, IL27, ITGAL, KLRG1, LYZ, MEFV, S100A9, SLC11A1, TP73
Column: ACEL-16-293-s005.xls-Inflammatory_Response-SYMBOL
Caption: Table S4 Gene ontology analysis of regions differentially methylated in CD28+ and CD28null T cells  Click here for additional data file

Paper: PMC5334526
